Paper: PMC11652844
Source: Rummagene, which extracts columns of genes from supplementary tables. Genes are given as human symbols even where the study used another organism, and not in the table's order.

Column: mmc2.xlsx-SEV_proteins-Unnamed_1
Genes (1011): A1BG A2M A2ML1 ABCB6 ABI1 ACE ACHE ACO2 ACP1 ACTB ACTBL2 ACTC1 ACTN1 ACTN2 ACTN4 ACTR2 ACTR3 ADAM10 ADCY6 ADD1 ADH5 ADSS1 AFM AGT AHCY AHSG AK1 AKAP9 AKR1B1 AKR7A2 ALAD ALB ALDH9A1 ALDOA ALDOC ALOX12 ALOX12B ALOX5AP AMBP AMY1A ANGPT1 ANK1 ANK2 ANO10 ANO4 ANO6 ANPEP ANTXR2 ANXA1 ANXA11 ANXA2 ANXA3 ANXA4 ANXA5 ANXA6 ANXA7 AP2M1 APCS APEH APMAP APOA1 APOA2 APOA4 APOA5 APOB APOC1 APOC3 APOC4 APOD APOE APOF APOH APOL1 APOM AQP1 ARF3 ARF5 ARF6 ARG1 ARHGAP1 ARHGAP18 ARHGAP45 ARHGDIA ARHGDIB ARL6IP5 ARL8B ARPC1B ARPC2 ARPC3 ARPC4-TTLL3 ARPC5 ARR3 ARRB1 ARRDC1 ASAP2 ASS1 ATP1A1 ATP1B3 ATP2A1 ATP2A2 ATP2A3 ATP2B4 ATP5F1A ATP5F1B ATP5F1D ATP5PO ATP6AP1 ATP6V0C ATP6V0D1 ATP6V1A ATRN AZGP1 B2M B4GALT1 BANF1 BASP1 BCAM BCAP31 BIN2 BLMH BLVRA BLVRB BPIFB1 BRK1 BSG BST1 BST2 BTD BTK C16orf54 C1QA C1QB C1QC C1R C1S C3 C4A C4B C4BPA C4BPB C5 C5AR1 C6 C7 C8A C8B C8G C9 CA1 CA2 CA4 CAB39 CAB39L CALCRL CALM2 CALML5 CALR CAMP CANX CAP1 CAPN1 CAPNS1 CAPZA1 CAPZA2 CAPZB CARD9 CASP14 CASP3 CASQ1 CAT CAVIN2 CBR1 CBR3 CCT2 CCT3 CCT4 CCT5 CCT6A CCT7 CCT8 CD14 CD151 CD226 CD34 CD36 CD38 CD44 CD46 CD47 CD48 CD53 CD55 CD58 CD59 CD5L CD63 CD81 CD82 CD84 CD9 CD99 CDC42 CDC50A CDK1 CDSN CEACAM8 CETP CFAP161 CFAP57 CFH CFHR1 CFHR4 CFI CFL1 CFP CHMP4C CHMP6 CIB1 CLC CLDN3 CLDN5 CLEC1B CLEC3B CLIC1 CLIC4 CLTC CLU CMBL CMIP CMPK1 CMTM5 CMTM6 CNDP1 CNDP2 CNN2 CNP COL6A1 COL6A2 COL6A3 CORO1A CORO1B CORO1C COTL1 COX4I1 CP CPA4 CPB2 CPN1 CPN2 CPNE1 CPNE3 CREG1 CRIP2 CRKL CRP CS CSK CSRP1 CSTA CSTB CTDSPL CTSC CTSD CTSG CTTN CUL2 CUTA CXCR4 CYB5R3 CYBA CYBB CYBRD1 CYCS CYFIP1 CYFIP2 CYRIB DAAM1 DARS1 DBNL DCD DDAH2 DDOST DEFA1 DENND1A DIAPH1 DMTN DNAJA1 DNM1L DNM2 DOK2 DOK3 DPP4 DPYSL2 DSC1 DSC3 DSG1 DSP DSTN DTD1 DUSP3 DYNLL2 DZIP1 ECE1 ECM1 EEF1A1 EEF1G EEF2 EFNB1 EHD1 EHD3 EHD4 EIF4A1 EIF5A EMILIN1 ENDOD1 ENG ENO1 ENO3 EPB41 EPB42 EPX ERBIN ERN1 ERP44 ESAM ESD ESYT1 ETFA EZR F10 F11 F11R F12 F13A1 F13B F2 F2RL3 F5 F9 FABP4 FABP5 FAH FBLN1 FCER1G FCGBP FCGR2A FCGR3A FCGR3B FCHSD2 FCN1 FCN2 FCN3 FERMT3 FETUB FGA FGB FGG FGR FHL1 FHOD1 FKBP1A FLG FLG2 FLII FLNA FLNB FLNC FLOT1 FLOT2 FMNL1 FN1 FPR1 FYB1 FYN G6PD GABARAPL2 GANAB GAPDH GC GCA GDI1 GDI2 GGACT GGCT GGH GLIPR2 GLOD4 GMFG GMPR GNA13 GNAI1 GNAI2 GNAI3 GNAO1 GNAQ GNAS GNAZ GNB1 GNB2 GNB4 GNG5B GP1BA GP1BB GP5 GP6 GP9 GPD2 GPI GPLD1 GPX1 GPX3 GRAP2 GRB2 GSDMA GSN GSR GSS GSTO1 GSTP1 GYPA GYPC H1-4 H2BC12 H3-3A H4C1 HABP2 HAGH HAL HARS1 HBA1 HBB HBD HEG1 HGFAC HK1 HLA-A HLA-B HLA-C HLA-DRA HLA-DRB1 HLA-F HLA-G HP HPCAL1 HPR HPSE HPX HRG HRNR HSD17B4 HSP90AA1 HSP90AB1 HSP90B1 HSPA1B HSPA2 HSPA5 HSPA8 HSPA9 HSPB1 HSPD1 ICAM1 ICAM2 ICAM3 IDH1 IDH2 IFITM1 IGFALS IGLL1 ILK IMPA1 INF2 INPP5A IQGAP2 IST1 ITGA2 ITGA2B ITGA5 ITGA6 ITGAL ITGAM ITGB1 ITGB2 ITGB3 ITGB5 ITIH1 ITIH2 ITIH3 ITIH4 JAM3 JCHAIN JUP KALRN KATNAL2 KIAA1614 KIF20B KIF2A KLK7 KLKB1 KNG1 KPLCE KPNB1 KPRP KRAS KRT1 KRT10 KRT13 KRT14 KRT15 KRT16 KRT17 KRT2 KRT24 KRT25 KRT3 KRT31 KRT33B KRT34 KRT37 KRT4 KRT5 KRT6A KRT6B KRT6C KRT73 KRT76 KRT77 KRT78 KRT80 KRT84 KRT86 KRT9 LAMP1 LAMP2 LAMTOR1 LASP1 LBP LCA5 LCAT LCN1 LCN2 LCP1 LCP2 LDHA LDHB LGALS3 LGALS3BP LGALS7 LGALSL LIMS1 LMAN2 LMNA LPA LRG1 LRRC32 LRRC57 LRRC7 LST1 LTB4R LTBP4 LTF LUM LY6G6F LYN LYZ MAP4K4 MAPK1 MAPK14 MAPRE1 MAPRE2 MASP1 MASP2 MB MCEMP1 MCTS1 MCU MDH1 MDH2 ME2 MED1 MFGE8 MFN1 MFSD2B MGLL MIF MINDY1 MLEC MMP9 MMRN1 MOB1B MPIG6B MPO MPP1 MRPL19 MSN MT-CO2 MTPN MVP MYADM MYCT1 MYH14 MYH7B MYH9 MYL1 MYL12A MYL6 MYLK MYLK4 MYO1C MYO1G NAP1L1 NAP1L4 NAPA NAPG NAV2 NCCRP1 NCK2 NCKAP1 NCKAP1L NCSTN NECTIN2 NELFB NHERF1 NHERF2 NIPSNAP3A NIT1 NME2 NOX1 NPEPPS NRAS OLA1 OLFM4 ORM1 ORM2 OSTF1 P2RX1 P4HB PA2G4 PACSIN2 PAFAH1B1 PANX1 PARK7 PARVB PCBP1 PCBP2 PCYOX1 PDCD10 PDCD6 PDCD6IP PDE4D PDE5A PDIA3 PDIA4 PDIA5 PDIA6 PDLIM1 PDLIM5 PDLIM7 PEAR1 PEBP1 PECAM1 PEPD PF4 PFKL PFKP PFN1 PGAM1 PGD PGK1 PGLYRP2 PGM1 PHB2 PI4KA PIGR PIP PIP4K2A PKHD1L1 PKM PKP1 PLA2G7 PLBD1 PLEK PLG PLP2 PLS3 PLSCR1 PLTP PLXNA4 PLXNB2 PNP PODXL POF1B PON1 PON3 POTEI PPBP PPIA PPIB PPM1F PPP1CA PPP1CC PRDX1 PRDX2 PRDX3 PRDX5 PRDX6 PRG4 PRKACA PRKACB PRKAR1A PRKAR2B PRKCB PRKCSH PROC PROS1 PRSS1 PSAPL1 PSMA2 PSMA3 PSMA4 PSMA5 PSMA6 PSMA7 PSMB1 PSMB2 PSMB3 PSMB6 PSTPIP2 PTGS1 PTP4A1 PTP4A2 PTPA PTPN12 PTPN6 PTPRA PTPRB PTPRC PTPRCAP PTPRJ PTTG1IP PYGB RAB10 RAB11B RAB13 RAB14 RAB15 RAB1A RAB1B RAB21 RAB27A RAB27B RAB2A RAB32 RAB33B RAB35 RAB37 RAB5B RAB5C RAB6A RAB6B RAB7A RAB8A RAB8B RABEP2 RAC1 RAC2 RALA RALB RAN RAP1A RAP1B RAP2A RAP2B RASA3 RASGRP2 RBP4 RDH11 RDX RELN RGS10 RGS18 RGS19 RHAG RHEB RHOA RHOC RHOF RHOG RHOU RIPOR3 RNASE3 RNASE7 ROCK1 ROCK2 RP2 RPN1 RPN2 RPSA RRAS RSU1 RTN3 RTN4 S100A11 S100A14 S100A16 S100A4 S100A6 S100A7 S100A8 S100A9 SAA1 SAA2 SAA2-SAA4 SAR1A SBSN SCAMP2 SDCBP SDR9C7 SELENOP SELL SELP SEPTIN11 SEPTIN2 SEPTIN4 SEPTIN5 SEPTIN6 SEPTIN7 SERPINA1 SERPINA12 SERPINA3 SERPINA4 SERPINA5 SERPINA6 SERPINA7 SERPINB1 SERPINB12 SERPINB2 SERPINB3 SERPINB6 SERPINB7 SERPINB9 SERPINC1 SERPIND1 SERPINF1 SERPINF2 SERPING1 SFN SH3BGRL SH3BGRL2 SH3BGRL3 SKAP2 SLA2 SLC14A1 SLC16A3 SLC1A5 SLC25A3 SLC25A5 SLC25A6 SLC29A1 SLC2A1 SLC2A3 SLC3A2 SLC43A3 SLC44A1 SLC44A2 SLC4A1 SLC6A4 SLC7A1 SLC9A1 SLITRK4 SMIM1 SNAP23 SNAP29 SNX12 SNX3 SOD2 SPN SPRR1B SPTA1 SPTB SPTBN1 SRC SRI SSC5D ST13 ST3GAL6 STAT5A STEAP3 STIM1 STK10 STK24 STK25 STOM STOML3 STUM STX11 STX4 STX7 STXBP1 STXBP2 STXBP3 SUFU SUMO3 SUSD1 SVEP1 SYK SYPL1 SYTL4 TAGLN2 TALDO1 TAOK3 TBXA2R TBXAS1 TCP1 TEC TF TFG TFPI TFRC TGFB1 TGFB1I1 TGM1 TGM3 THAP5 THBS1 TJP2 TKT TLN1 TM4SF1 TM9SF2 TMBIM1 TMED7-TICAM2 TMED9 TMEM109 TMEM63A TMSB4X TMX1 TNFAIP8 TPI1 TPM1 TPM2 TPM3 TPM4 TPP1 TRAP1 TREML1 TRIM23 TRIM9 TRPC6 TSG101 TSPAN14 TSPAN33 TSPAN9 TTN TTR TTYH3 TUBA1B TUBA1C TUBA4A TUBA4B TUBA8 TUBB TUBB1 TUBB2A TUBB4A TUBB4B TUBB8 TUFM TWF2 TXN TYMP UBA1 UBASH3A UBASH3B UBB UBE2L3 UBE2N UBE2O UGP2 UNC13D UQCRC1 UTS2 VAMP2 VAMP7 VAMP8 VASP VCL VCP VDAC1 VDAC2 VDAC3 VNN2 VPS4B VSIR VTN VWF WAS WASF2 WBP2 WDR1 WDR44 XPNPEP3 YES1 YWHAB YWHAE YWHAG YWHAH YWHAQ YWHAZ ZG16B ZSWIM9 ZYX

Column: mmc2.xlsx-comparison_between_groups-Unnamed_1
Genes (160): ACE ACTN2 AHCY ALAD ANO4 ANXA1 ANXA11 ANXA3 ANXA4 ANXA5 ANXA6 ANXA7 APOM AQP1 ATP1A1 ATP1B3 ATP5F1D ATP6AP1 ATP6V0D1 BLVRB BPIFB1 BRK1 BST2 C16orf54 C6 C9 CA4 CAB39L CARD9 CD14 CD58 CD82 CDK1 CDSN CFHR4 CLDN3 CMBL CMIP CMPK1 CMTM5 COL6A1 COX4I1 CPNE1 CREG1 CTDSPL CYBRD1 CYCS DDAH2 DENND1A ECM1 ENG ERP44 ESD ESYT1 F13B FABP4 FBLN1 FGA FGG FLG2 FN1 FPR1 GCA GGH GNAI1 GP6 GPX3 GSDMA GSS H1-4 H2BC12 H3-3A H4C1 HEG1 HLA-A HLA-B HLA-C HLA-DRA HLA-G ICAM1 IGFALS ITGAL ITGAM ITGB2 ITIH3 JAM3 KIAA1614 KPLCE KPRP KRT1 KRT10 KRT2 KRT37 KRT5 KRT73 KRT78 KRT9 LAMTOR1 LGALS3 LMAN2 LMNA LORICRIN LRRC32 MB MMRN1 MPIG6B MPO MRPL19 MSN MYL1 NCCRP1 OLFM4 PDCD6 PDIA5 PDLIM5 PEBP1 PECAM1 PEPD PF4 PLA2G7 PLBD1 PRDX1 PRDX2 PSMB2 PSMB3 PTGS1 PTP4A1 RAB2A RAB33B RELN RIPOR3 RP2 RPN2 RTN3 RTN4 S100A11 S100A8 SCAMP2 SELENOP SELL SERPINB7 SLC9A1 SPRR1B SRI STK10 STOM TEC TFPI TGM1 TMED7-TICAM2 TMEM63A TPM4 TREML1 TRIM9 TSPAN14 TSPAN9 VAMP2 VSIR VWF YES1

Column: mmc6.xlsx-Tabelle1-Unnamed_1
Genes (132): A2ML1 ACTBL2 ADH5 AKR1B1 ALDOA ALOX12 ANXA2 ANXA7 APMAP APOC4 ARF6 ARG1 ARHGDIA ATP1B3 ATP5PO ATP6AP1 BANF1 BASP1 BRK1 CAVIN2 CCT5 CCT6A CCT7 CD151 CD58 CD82 CDSN CFP CIB1 CLDN3 CMBL CMTM5 CPA4 CTDSPL CTSD CYBRD1 CYCS CYFIP2 CYRIB DARS1 DCD DENND1A DNM2 DSC1 EEF1A1 ESD EZR F13A1 FABP4 GANAB GGCT GLIPR2 GMPR GNAI1 GNAI2 GNAO1 GNB2 GNB4 GP5 GP6 GSN GYPC HBA1 HBB HBD HBG1 HPSE ILK ITGB2 ITGB5 JAM3 KATNAL2 KIF20B KIF2A KRT33B KRT73 KRT84 LCN2 LCP1 LRRC57 LRRC7 MAP4K4 MFN1 MPIG6B NIPSNAP3A NME2 NOX1 NPEPPS OSTF1 PAFAH1B1 PDIA4 PFKL PLS3 PPBP PRDX1 PSMB3 PSMB6 PSTPIP2 PTP4A1 PTPN12 RAB27A RAB5B RNASE3 RRAS RTN3 S100A16 S100A9 SEPTIN7 SH3BGRL2 SLC25A6 SLC44A2 SLC9A1 SRI ST13 STX7 SYPL1 TBXA2R TEC TFPI TFRC THBS1 TMEM63A TPP1 TREML1 TUBB UBE2N UBE2O VAMP2 WAS WBP2 XPNPEP3 YES1
